Paper: PMC5112954
Source: Rummagene, which extracts columns of genes from supplementary tables. Genes are given as human symbols even where the study used another organism, and not in the table's order.

Column: pone.0165089.s005.docx-0-Gene
Caption: found to either be amplified or deleted by SNP array in both cell lines (**S2 Table**)  Correlation of CNVs by NGS to SNP Arrays.(DOCX)  Click here for additional data file
Genes (8): CTNNA1, DNM3, KCNK12, MSH2, MYOC, NR5A2, PTEN, VAMP4
